Paper: PMC5324826
Gene lists read by software from the paper's tables and supplementary files (Rummagene). Names were converted to human gene symbols, whatever the organism studied; row order is not kept.

Column: v1.xml-Table_1-Gene
Genes (6): OTOF, MYO7A, CDH23, SLC26A4, LOXHD1, STRC
